Gene lists read by software from the paper's tables and supplementary files (Rummagene). Names were converted to human gene symbols, whatever the organism studied; row order is not kept.

Genes (31): FCRL1, GBA1, CNTNAP3, PRSS57, IRS2, CCN3, PCDH9, FCGR3B, TKTL1, ARHGEF40, MAML1, MACROD2, TMEM176B, PAX5, CA4, U2AF1, EBF1, TMEM176A, COL19A1, KRT72, SOCS1, TMPRSS9, ICOSLG, MS4A1, SLC2A14, PLEKHG1, BCL7A, EGR1, KCNE1, ELAPOR1, NXF3
Column: 41598_2024_58745_MOESM3_ESM.xlsx-Sheet1-Table_S1_Top_40_up_or_down_regulated_differentially_expressed_mRNAs

Paper: PMC11006858
